Paper: PMC13685380
Source: Rummagene, which extracts columns of genes from supplementary tables. Genes are given as human symbols even where the study used another organism, and not in the table's order.

Column: 12951_2026_4836_MOESM1_ESM.docx-0-Real-time_quantitative_PCR_primer_sequence
Genes (11): ATP5F1B, COX4I1, COX5B, HK2, LDHA, MRC1, NDUFA9, NDUFB8, PFKFB3, PKM, SLC2A1
